Paper: PMC6668343
Source: Rummagene, which extracts columns of genes from supplementary tables. Genes are given as human symbols even where the study used another organism, and not in the table's order.

Column: NIHMS1510061-supplement-2.xlsx-Supplementary_Table_11-Unnamed_13
Genes (15): RXRA, SLIT3, PAX2, KIF12, GREM1, FGFR3, EYA2, RAI1, BMP4, DPH1, TBX18, EIF2AK3, TBX6, PBX1, SALL4
